Paper: PMC7355384
Gene lists read by software from the paper's tables and supplementary files (Rummagene). Names were converted to human gene symbols, whatever the organism studied; row order is not kept.

Column: main.nxml--Targets_Regulators
Caption: **Table 4**  List of miRNAs whose expression has been down-regulated in the psoriasisFGFR2Jagged-1/Notch signaling pathwayIL-6MLK3, STAT3 and NF-ҡBCD276GRHL2FN1, ITGA9, STAT3, Bcl xl and Cyclin D1Ang-1Akt3TLR4K17Bcl-2MEK1RUNX3
Genes (9): FGFR2, GRHL2, TLR4, BCL2, KRT17, RUNX3, IL6, CD276, MAP2K1
